Paper: PMC8285370
Source: Rummagene, which extracts columns of genes from supplementary tables. Genes are given as human symbols even where the study used another organism, and not in the table's order.

Column: mmc1.xlsx-Table_S2-Unnamed_1
Caption: Multimedia component 1
Genes (10): BACH2, BANK1, BLK, BTLA, CD79A, CD79B, FCRL1, FCRL3, HVCN1, RALGPS2

Column: mmc1.xlsx-Table_S2-Unnamed_3
Caption: Multimedia component 1
Genes (13): AHR, DDX4, GPR146, IFIT1, IFIT2, IFIT3, IRF7, ISG20, MX1, MX2, RSAD2, SELP, TNFSF10
